Paper: PMC7829336
Source: Rummagene, which extracts columns of genes from supplementary tables. Genes are given as human symbols even where the study used another organism, and not in the table's order.

Column: fimmu-11-599117.nxml--Target
Caption: the EM lesion formation. Various prospective anti-complement inhibitors studied so far are listed in **Table 1**  Principal anti-complement drugsC5FDC3C5aR1C1r/C1s, MASPsactivated C1sProperdinC6C5aFBCR1MASP2MASP3C2C1s
Genes (8): C3 CR1 MASP1 ELP1 C2 MASP2 C5 C6
